Paper: PMC4384439
Gene lists read by software from the paper's tables and supplementary files (Rummagene). Names were converted to human gene symbols, whatever the organism studied; row order is not kept.

Column: v1.xml-Table_2-Gene
Genes (12): ARID5B BARD1 CEBPE EGR2 GATA3 GRM4 HACE1 IKZF1 LIN28B LMO1 PIP4K2A TARDBP
